Paper: PMC10014050
Gene lists read by software from the paper's tables and supplementary files (Rummagene). Names were converted to human gene symbols, whatever the organism studied; row order is not kept.

Column: ACEL-22-e13776.nxml--Gene_Id
Caption: Analysis of the secretome of native immuno‐selected ScAT and VsAT progenitor cells from **1**  Differentially expressed proteins in ScAT and VsAT secretomes, SASP atlas, SenMayo gene set and media from irradiated human preadipocytesACEADAMTS1ADAMTS5AEBP1AGRNALBANXA2APCSAPLP2APOA1APOC3APODARPC1AB4GALT1BGNC1QBPC4AC4BC7CAB39LCALRCCDC80CD59CFDCFHCFICHI3L1CHID1CILPCLEC3BCMA1COL12A1COL14A1COL18A1COL1A1COL1A2COL3A1COL5A2COL6A1COL6A2COL6A3CPA3CREG1CTHRC1CXCL1CXCL2CXCL3CXCL6CXCL8CYR61DCNECM1EMILIN2ENPP2F2F5FAM114A1FBLN1FBLN2FBN1FGF7FGGFN1FSTFSTL1GALNT2GCGGHGNASGREM1GSNHMCN1HPHPXIGF2IGFBP3IGFBP4IGFBP7IGHG1IGHG3IGHG4IGKCIL6INHBAISLRITGBL1ITIH4ITLN1KRT85LAMB1LAMB2LBPLGALS1LGALS3LGALS3BPLIFLOXLOXL2LTBP2LTBP4MASP1METRNLMFAP5MIFMMP10MMP14MMP3MMP9MSLNMYDGFNAMPTNID2NRP2OGNPAMPAMR1PAPPAPCOLCEPCOLCE2PDGFRLPI3PLATPLAUPLGPLXDC2POSTNPRG4PSAPPTGDSPXDNQSOX1RNASE4S100A13SDC4SEPT8SERPINB2SERPINC1SERPINE1SERPINE2SERPINF1SERPING1SFRP2SFRP4SLIT2SLPISOD3SPON1STC2TFTGFBITGFBR3THBS1THBS2TNXBTPSAB1/TPSB2TXNTYMPVCANVTNWISP2YBX1
Genes (156): MMP9, COL1A2, THBS2, GGH, AEBP1, LOX, C4B, CCN5, FBLN2, TYMP, QSOX1, TGFBI, MASP1, GREM1, CMA1, ANXA2, FBN1, IGF2, ADAMTS1, PAMR1, PAPPA, SLPI, NAMPT, SOD3, LTBP4, SFRP2, LTBP2, SERPINE1, ISLR, IL6, MMP10, CAB39L, IGFBP7, GC, CALR, B4GALT1, PTGDS, TXN, FBLN1, CHID1, SDC4, CD59, HP, LGALS1, PLXDC2, PDGFRL, MSLN, COL6A3, SERPINB2, LGALS3BP, ITIH4, CTHRC1, APCS, MIF, LOXL2, COL14A1, PXDN, LIF, CXCL1, TNXB, CLEC3B, FSTL1, CREG1, CCDC80, PLAT, APOA1, TF, ENPP2, INHBA, FST, NRP2, LAMB1, PI3, CILP, DCN, YBX1, COL6A2, IGFBP3, SFRP4, LBP, HMCN1, F5, CXCL8, SERPINC1, EMILIN2, COL3A1, SPON1, GNAS, PAM, IGFBP4, GSN, METRNL, CFH, C1QBP, PSAP, SEPTIN8, COL18A1, GALNT2, CHI3L1, SLIT2, CXCL3, SERPING1, PCOLCE2, ECM1, RNASE4, OGN, APOD, VCAN, COL6A1, MMP3, PLAU, SERPINE2, FN1, LGALS3, NID2, MFAP5, STC2, MYDGF, ITGBL1, MMP14, C4A, APOC3, ARPC1A, ADAMTS5, HPX, COL12A1, CPA3, PRG4, FAM114A1, ITLN1, PLG, LAMB2, THBS1, POSTN, CCN1, ALB, CXCL2, BGN, AGRN, APLP2, COL1A1, FGG, VTN, C7, F2, COL5A2, TGFBR3, CFD, CFI, KRT85, CXCL6, SERPINF1, ACE, S100A13, FGF7, PCOLCE
